Paper: PMC8806637
Source: Rummagene, which extracts columns of genes from supplementary tables. Genes are given as human symbols even where the study used another organism, and not in the table's order.

Column: KBIE_12_1955558.nxml--Gene_pair1
Caption: simplify our risk model (Figure 2), and 11 IRGPs were selected for further research (**Table 2**)  Information of the 11 immune-related gene pairs and their coefficientNFKB1F2RL1AGERGMFBTGFB2IL20RBKLARPLCG1TEK
Genes (10): BIRC5, CXCL2, IL6, IRF9, PLAUR, PSMD11, PTK2, SLC10A2, TLR7, TYK2

Column: KBIE_12_1955558.nxml--Gene_pair2
Genes (10): AGER, AR, F2RL1, GMFB, IL20RB, KL, NFKB1, PLCG1, TEK, TGFB2
